Gene lists read by software from the paper's tables and supplementary files (Rummagene). Names were converted to human gene symbols, whatever the organism studied; row order is not kept.

Genes (5): EPAS1, ITPR2, PDZD2, SCARB1, ZEB2
Column: oncotarget-08-24196.nxml--Gene
Caption: of SNPs that were associated with ccRCC in previous GWAS were showed in Table **3**  Reported RCC risk-associated SNPs from GWAS studies of European and African American populationEPAS1ZEB2PDZD2PVT1-ITPR2SCARB1

Paper: PMC5421839
